Paper: PMC8837554 (part 2 of 2)
Gene lists read by software from the paper's tables and supplementary files (Rummagene). Names were converted to human gene symbols, whatever the organism studied; row order is not kept.

Column: 41588_2021_990_MOESM4_ESM.xlsx-Supplementary_Table_11a-Unnamed_1
Caption: aIHGC20**1**  Supplementary Tables 1–20
Genes (190): ABHD17C ABI2 ABO ACD ACO2 ACTN4 ACTR10 ADAMTSL4 ANKDD1B ARFGAP2 ARMH4 ARMS2 ATG13 ATOX1 ATP2B1 ATP6V0B B9D2 BCAR1 BCL7B BMP8A BRPF3 C1QTNF4 C1orf122 C2 C3orf38 CALCA CARF CCDC188 CCDC24 CENPW CFDP1 CGGBP1 CHRNB1 CIAO1 CISD2 CNNM1 CORO7 CTSF CYP2C18 CYP2C8 CYP2C9 DENND1A DLST DMAC2 DNAI4 DYRK3 ECM1 EP300 EXOSC5 EYA2 FHAD1 FHL5 FOXA3 FXN FZD9 GINM1 GON7 HARBI1 HELLS HEY2 HIC1 HJURP HLA-B HMGXB3 HMOX2 HOXB3 HOXB5 HOXB6 HPSE2 HTRA1 ING3 INPP5B INSC IPO13 IPO8 IRAG1 ITGB5 ITPK1 KBTBD4 KCNE2 KCNK5 KCNQ4 KIAA0040 L3MBTL2 LATS1 LRCH1 LRP1 LRP11 LYVE1 MACF1 MAPKAPK2 MAU2 MCU MDK MEF2D MLLT10 MLXIPL MRC2 MRGPRE MRPS21 MTF1 NAB2 NBEAL1 NEMP1 NKX2-5 NKX6-2 NMRAL1 NOA1 NOC3L NOL4L NRAS NSD1 NT5C2 NUP43 ONECUT1 PABPC4 PBX4 PFDN1 PHACTR1 PHB1 PIGM PIP5K1B PLCE1 POC5 PPIC PPP1R15A PPP2R5E PRDM16 PRR12 PSMA3 PTGDR PTK2B RAB3IL1 RABGAP1L RAD51AP1 RAD9A RAET1E RBM20 RERE REST REV3L RFXANK RGP1 RIMS1 RMI1 RNF213 SAYSD1 SF3B4 SGSH SLC26A11 SLC35G6 SLC5A3 SLPI SMC4 STAT6 SUOX SV2A SYCP1 SYMPK TANC1 TARS2 TBC1D32 TBL2 TCTA TEF TGFB1 THADA TIGD6 TJP2 TMA7 TMEM127 TMEM170A TMEM51 TMEM91 TP53 TRIM32 TRIM35 TSPAN12 TSPAN2 UBE2D3 UFL1 VASN VEZT WDR12 YAP1 ZBTB4 ZC2HC1C ZC3H6 ZCCHC14 ZMYND8

Column: 41588_2021_990_MOESM4_ESM.xlsx-Supplementary_Table_11b-Unnamed_1
Caption: aIHGC20**1**  Supplementary Tables 1–20
Genes (186): ABHD17C ABI2 ACTN4 ADAMTSL4 ADRA2B AFAP1 AMBRA1 AMPD1 ANKDD1B ARFGAP2 ARID4A ARMH4 ARMS2 ASTL ATG13 ATP2B1 ATRIP B9D2 BCAR1 BOLA1 BTBD16 C1QTNF4 C1orf122 C2 C3orf38 CALCA CARF CCDC188 CCDC51 CCND2 CDIP1 CFDP1 CHRM4 CIAO1 CIART CISD2 CKAP5 CNNM1 CORO7 CSTPP1 CYP2C18 CYP2C8 CYP2C9 DENND2C DGKZ DLST DNAJA3 DYRK3 ECM1 ERICH2 EXOSC5 EYA2 FAM180B FERRY3 FHL5 FNBP4 FXN GAD1 GINM1 GLT8D1 GNGT2 GON7 GOT1 GPAT2 H2AC21 HARBI1 HELLS HIC1 HINT2 HJURP HMGXB3 HMOX2 HOXB3 HPSE2 HTRA1 ICA1L IER3 INPP5B INSC IPO8 ITGB5 ITPK1 ITPRIPL1 KATNA1 KBTBD4 KCNE2 KCNK5 KIAA0040 LATS1 LRCH1 LRP1 LRP11 LRP4 LYVE1 MANEAL MAPKAPK2 MAU2 MDK MEF2D MLLT10 MLXIPL MRC2 MRGPRE MRPS21 MRPS6 MTCH2 MTF1 NAB2 NBEAL1 NDUFS3 NEMP1 NEU1 NGF NKX2-5 NMRAL1 NOA1 NOC3L NOL4L NRAS NUP43 ONECUT2 PACSIN3 PAM16 PDCD4 PHACTR1 PHB1 PLCE1 PLXNB1 POC5 POLR2B PRDM16 PSMA3 PTK2B RAD51AP1 RAD9A RAET1E RAET1G RBM20 REST RIMS1 RMI1 RNF213 SF3B4 SGSH SKIDA1 SLC26A11 SLC5A3 SMC4 SP5 SRD5A3 STAT6 SUGP1 SV2A SYCP1 SYMPK TARS2 TCTA TGFB1 TIGAR TIGD6 TJP2 TMA7 TMEM127 TMEM170A TMEM41B TMEM51 TMEM8B TMEM91 TP53 TREX1 TRIM32 TRIM33 TRPM8 TSPAN2 UBE2D3 UFL1 ULBP2 VASN WDR12 YAP1 YJEFN3 ZBTB4 ZCCHC14 ZEB2 ZMYND8 ZNF654

Column: 41588_2021_990_MOESM4_ESM.xlsx-Supplementary_Table_11c-Unnamed_5
Caption: aIHGC20**1**  Supplementary Tables 1–20
Genes (30): ABHD17C ANKDD1B ATP2B1 B9D2 CCDC188 DLST DYRK3 HIC1 HMGXB3 HPSE2 ICA1L IER3 ITGB5 KIAA0040 LRCH1 LYVE1 MEF2D MLLT10 MLXIPL MRC2 MRGPRE NEU1 NKX2-5 PHACTR1 PTK2B RIMS1 RNF213 TJP2 UFL1 YAP1

Column: 41588_2021_990_MOESM4_ESM.xlsx-Supplementary_Table_15c-Unnamed_4
Caption: aIHGC20**1**  Supplementary Tables 1–20
Genes (975): AAAS ABHD17C ABI2 ABO ABTB2 ACBD4 ACD ACKR5 ACO2 ACP2 ACSS3 ACTN3 ACTN4 ACTR10 ACTR6 ACTRT2 ACY3 ADAMTSL4 ADCY4 ADD1 ADK ADORA2B AFAP1 AFF1 AGBL2 AGBL4 AGO2 AGRP AHNAK AKAP10 AKAP3 ALDH16A1 AMBRA1 AMHR2 AMPD1 AMT ANKRD30A ANKRD45 ANO2 AP2A1 AP3M1 APEH APLF AREL1 ARFGAP2 ARHGAP1 ARHGEF25 ARHGEF26 ARID4A ARID5B ARIH2 ARMH4 ARTN AS3MT ASAP1 ASB13 ASCC2 ASTN2 ASXL1 ATF7 ATG10 ATG13 ATOX1 ATP2B1 ATP5MC2 ATP6V0A1 ATP6V0B ATP6V0D1 B3GALNT1 B4GALNT1 B4GALT2 BAZ1B BCAS2 BCHE BCL7B BICD1 BLTP3B BMP8A BNIPL BOD1L2 BOLA1 BORCS8 BRD3 BRINP1 BRMS1L BRPF3 BRWD1 BSN BTBD1 BTBD16 C15orf40 C16orf86 C1QTNF4 C1orf122 C1orf56 C1orf87 C3orf18 C3orf38 C3orf62 C5orf34 CABP7 CACNA1A CACNA1D CACNA2D2 CACNB2 CACYBP CADM2 CALCB CALN1 CAMKV CAMP CAMTA1 CANX CAPN12 CAPRIN2 CARF CARMIL2 CASZ1 CBLN4 CCDC134 CCDC24 CCDC3 CCDC30 CCDC51 CCDC87 CCDC88C CCL19 CCR10 CCS CCSER1 CD96 CDC25A CDC42SE1 CDCA8 CDH8 CDIP1 CDK6 CELF1 CELF4 CELSR3 CENPL CENPT CENPW CEP85 CFDP1 CGGBP1 CHADL CHGA CHRM4 CHRNB1 CHRNB4 CHST6 CHST8 CIAO1 CIART CIDEB CILP2 CISD2 CISH CKAP5 CLOCK CNNM1 CNNM2 CNTFR CNTN4 CNTNAP1 CNTNAP5 COASY COL13A1 COL4A1 COL7A1 CORO7-PAM16 COXFA4L2 CPS1 CRBN CREB3 CREB3L1 CREB5 CRHR1 CS CSDC2 CSDE1 CSF1R CSF3 CSF3R CSPG5 CSTPP1 CTCF CTNND2 CTRL CTSF CXXC4 CYB561D2 CYP20A1 CYP2C18 CYP2C19 CYP2C8 CYP2C9 CYP2R1 CYSTM1 DAG1 DAGLB DALRD3 DAOA DAPK1 DARS2 DCAKD DCTN3 DDB2 DDX28 DENND1A DENND2C DENND3 DENND5A DEPDC4 DESI1 DGCR8 DGKZ DGLUCY DHRS1 DHX30 DHX36 DISC1 DLC1 DLST DMPK DMRTA2 DMWD DNAH8 DNAI4 DNAJA3 DNAJB12 DNAJB7 DNAJC1 DOCK3 DPEP2 DPEP3 DPF3 DPH2 DPP4 DTX3 DUS2 DUSP2 DUSP26 DYRK3 DYRK4 ECM1 EDC4 EHMT1 EIF2AK3 EIF3K EIF4A1 ELAVL4 EMCN EMID1 ENDOV ENKD1 ENSA EP300 EPHA5 ERBB3 ERI1 ESPL1 ESRP2 EYA2 EYS EZH1 F2 FAHD2A FAM117B FAM174B FAM220A FAM221B FAM241A FBXO46 FBXW12 FBXW2 FBXW8 FCF1 FERRY3 FGD4 FGD6 FGF11 FGF23 FGF6 FGFRL1 FHIT FHL5 FNBP4 FOXA3 FSCN3 FSD2 FUT6 FUT8 FUT9 FXN FXR2 FZD9 G3BP1 GABPB2 GALR1 GALT GATAD2A GBA2 GBE1 GCC1 GCNT4 GFOD2 GIN1 GINM1 GJA1 GKAP1 GLI1 GLP1R GLRA1 GLT8D1 GMIP GNAI2 GNAT1 GNL3 GPC6 GPD2 GPR26 GPR52 GPRC5B GRK4 GRK5 GSDME GUCY1A1 H2BC21 HAO1 HAPLN4 HARBI1 HBEGF HCN4 HDGFL1 HDGFL3 HECW1 HELLS HEMK1 HEXIM1 HEXIM2 HEY1 HEY2 HIC1 HINT2 HJURP HMGXB3 HMOX2 HNRNPK HOMER2 HOXB1 HOXB2 HOXB3 HOXB5 HOXB6 HOXD1 HOXD10 HOXD3 HOXD4 HOXD8 HOXD9 HPSE2 HRK HSD11B2 HSD17B1 HSD17B6 HTRA1 HTT HYAL2 ICA1L IER3IP1 IFRD2 IFT43 IFT80 IGSF9B IHO1 IKZF2 IKZF4 IL11RA IMPDH2 ING3 INHBA INHBC INHBE INKA1 INPP5A INPP5B INSM2 IP6K2 IPO13 IPO8 IQCK IQGAP3 IRAG1 IRAK1BP1 IRF3 ITGA1 ITGB5 ITIH4 ITPK1 ITPRIPL1 JAG1 JMJD1C KALRN KATNA1 KBTBD4 KCNA2 KCNE2 KCNH8 KCNIP3 KCNK17 KCNK5 KCNQ5 KCTD16 KCTD19 KDELR2 KIAA0040 KIAA0586 KIF1B KIF26B KIF3B KIF6 KLF10 KLF4 KLF5 KLF9 KLHDC8B KLHL20 KLHL8 KNOP1 KPNA4 L3MBTL2 LAMB2 LATS1 LCAT LINGO2 LMX1B LPA LPAR2 LPIN3 LRCH1 LRFN5 LRIG2 LRP1 LRP11 LRP4 LRRC36 LSAMP LSMEM2 LTB4R LUC7L2 MACF1 MADD MAGI2 MAML1 MANBA MANEA MANEAL MAP3K12 MAP4 MAP4K1 MAPKAPK2 MAPKAPK3 MAPKBP1 MAST4 MAU2 MCL1 MCPH1 MCU MED24 MEF2D MEI1 METTL4 MGA MGAT4B MICU1 MIER1 MIPOL1 MLLT10 MLLT11 MLX MLXIPL MON1A MPDU1 MPPED2 MRC2 MROH2A MRPS14 MSANTD1 MST1R MTCH2 MTF1 MTMR11 MTMR3 MUC13 MYBPC3 MYF5 MYF6 MYG1 MYO1A MYO3B NAA80 NAB2 NACA NAGLU NBEAL1 NCAN NCAPH NCKIPSD NCOA7 NCOR1 NCOR2 NDUFA12 NDUFA9 NDUFAF3 NDUFS3 NEGR1 NEK4 NEMP1 NEURL1 NF2 NFATC3 NFIB NFYC NGF NGFR NICN1 NID2 NIM1K NIPSNAP1 NKX2-5 NMBR NMD3 NME6 NMRAL1 NMT1 NMU NMUR2 NNT NOA1 NOC3L NOL4L NOP14 NOP9 NOSIP NPLOC4 NPR2 NR1D1 NR1H3 NR2C1 NR2F1 NRAS NRBF2 NRP1 NRTN NSD1 NT5C2 NTRK1 NUCB1 NUP160 NUP43 NUTF2 NXPH4 ODR4 OIT3 OLA1 OLFM1 ONECUT1 ONECUT2 OPCML P4HTM PA2G4 PABIR1 PACSIN3 PAIP1 PALMD PALS2 PAM PAPPA PARD3 PARD3B PARD6A PARVA PAX3 PAX4 PAX5 PBRM1 PBX4 PCBP2 PCDH17 PCMT1 PCSK2 PDC PDCD6IP PDCL2 PDE3B PDE4B PDE6G PDGFRB PDZRN4 PFDN1 PFDN5 PFKFB4 PGD PHACTR1 PHB1 PHF19 PHF5A PHIP PIGL PIP4K2C PIP5K1B PLA2G12B PLA2G15 PLA2G4A PLCD3 PLCE1 PLCG1 PLEKHA1 PLEKHA4 PLEKHG4 PLEKHH3 PLXNA2 PLXNB1 PMFBP1 PMM1 PNPLA1 POC5 POLDIP3 POLR2A POLR2B POLR3H POU4F1 POU4F3 PPCS PPFIA2 PPIC PPIP5K2 PPM1L PPP1R15A PPP1R3B PPP1R3C PPP2R5E PRDM16 PRDM6 PRIM1 PRKAR2A PRKG1 PRL PRMT7 PROM2 PROX2 PRPF3 PRR12 PRRG2 PRUNE1 PSKH1 PSMA3 PSMB10 PSMC3 PSMC3IP PSMD3 PSMD5 PSMG1 PTGDR PTGES3 PTGS2 PTHLH PTK2B PTPMT1 PYCR1 QARS1 QNG1 QRICH1 QTGAL R3HDM2 RAB3IL1 RAB4A RABGAP1L RABGGTA RAC1 RAD23B RAD51AP1 RAET1E RALGAPA1 RANBP1 RANBP10 RANBP17 RANGAP1 RAPH1 RAPSN RASSF1 RBBP8 RBFOX1 RBM14 RBM20 RBM27 RBM4 RBM4B RBM5 RBM6 RBSN RC3H1 RDH16 REEP3 RERE REST RETREG3 REV3L RGP1 RHBG RHOA RIMKLB RIPOR1 RMI1 RNF123 RNF213 ROBO1 ROCK2 RPIA RPRD2 RPS23 RPS6KA5 RPS6KL1 RRAS RRP7A RSPH3 RSPH6A RTRAF RUNX1 RUNX2 RUNX3 SAT2 SATB1 SAYSD1 SCAF1 SCLT1 SCN11A SDC1 SDR9C7 SEC16B SEMA3B SEMA3F SEMA6C SENP3 SERHL2 SERPINA1 SERPINA6 SERPINC1 SETBP1 SETD5 SF3B4 SH3BGRL3 SH3PXD2A SHBG SHISA5 SHMT2 SIGMAR1 SIKE1 SIPA1L2 SIX5 SKI SKIDA1 SLC12A4 SLC14A2 SLC22A2 SLC22A3 SLC24A3 SLC24A4 SLC25A17 SLC25A20 SLC25A21 SLC26A2 SLC26A6 SLC35D1 SLC38A3 SLC39A13 SLC45A1 SLC45A4 SLC52A3 SLC60A2 SLC66A3 SLC6A9 SLC75A1 SLC7A1 SLC7A6 SLC7A6OS SLC9A5 SLC9B1 SLC9B2 SLIT2 SLX4IP SMARCC1 SMC4 SMG6 SMG9 SMPD3 SND1 SNRNP200 SNU13 SNX2 SNX24 SORL1 SOX15 SP1 SP7 SPAG8 SPATA19 SPCS1 SPEM2 SPI1 SPMIP9 SPTBN2 SPTBN5 SPTSSB SQOR SQSTM1 SRGAP3 SSBP2 ST13 ST3GAL3 STAC3 STARD7 STAT6 STK32C STK4 STON1 SUGCT SUGP1 SUOX SV2A SVIP SYCP1 SYMPK SYT13 TAC3 TAGAP TANC1 TANGO2 TANK TARBP2 TARS2 TBC1D12 TBC1D16 TBC1D32 TBCD TBL2 TBR1 TCTA TEF TENM2 TESC TFEB TGFB1 TGFB2 TGFB3 TGFBR2 TGFBR3 THADA THAP11 THOC5 THRA THSD7B THUMPD3 TIGAR TIGD6 TIMM9 TJP2 TLE1 TLK2 TLN1 TLX3 TM6SF1 TM6SF2 TMEM102 TMEM115 TMEM127 TMEM131 TMEM135 TMEM165 TMEM170A TMEM267 TMEM41B TMEM51 TMEM8B TMEM91 TMPRSS3 TNFSF12 TNN TOB2 TOP1 TOX3 TPR TPRG1 TRAF3IP2 TRAIP TRIM32 TRIM33 TRIM59 TRMT2A TRPM6 TRPM8 TRPS1 TSC22D2 TSHB TSNARE1 TSNAXIP1 TSPAN10 TSPAN12 TSPAN2 TSSK6 TTC19 TTLL5 TUBG1 TUBG2 TULP2 TUSC2 UBA7 UBE2D3 UBE4B UBN2 UBXN11 UFL1 UMPS UQCC5 UQCR10 UQCRC1 USP19 USP4 VCL VPS35L WAC WDR12 WDR6 WHAMM WWOX XPNPEP3 XRCC4 XRCC6 XXYLT1 YAP1 YLPM1 YRDC YTHDC2 ZAP70 ZBTB35 ZBTB37 ZBTB39 ZBTB4 ZC3H6 ZC3H7B ZC3H8 ZCCHC14 ZDHHC1 ZDHHC8 ZEB2 ZFPM2 ZHX3 ZMAT5 ZMYND10 ZMYND12 ZMYND8 ZNF408 ZNF462 ZNF474 ZNF475 ZNF521 ZNF589 ZNF652 ZNF654 ZNF750 ZNF800 ZNF831 ZSWIM7

Column: 41588_2021_990_MOESM4_ESM.xlsx-Supplementary_Table_15c-Unnamed_5
Caption: aIHGC20**1**  Supplementary Tables 1–20
Genes (971): AAAS ABHD17C ABI2 ABO ABTB2 ACACA ACBD4 ACD ACKR5 ACO2 ACP2 ACSS3 ACTN3 ACTN4 ACTR10 ACTR6 ACTRT2 ACY3 ADAMTSL4 ADCY4 ADD1 ADK ADORA2B ADRA2B AFAP1 AFF1 AGBL2 AGBL4 AGO2 AGRP AHNAK AKAP10 AKAP3 ALDH16A1 AMBRA1 AMHR2 AMPD1 AMT ANKRD30A ANKRD45 ANO2 AP2A1 AP3M1 APEH APLF AREL1 ARFGAP2 ARHGAP1 ARHGEF25 ARHGEF26 ARID4A ARID5B ARIH2 ARMH4 ARTN AS3MT ASAP1 ASB13 ASCC2 ASTN2 ASXL1 ATF7 ATG10 ATG13 ATOX1 ATP2B1 ATP5MC2 ATP6V0A1 ATP6V0B ATP6V0D1 B3GALNT1 B4GALNT1 B4GALT2 BAZ1B BCAS2 BCHE BCL7B BICD1 BLTP3B BMP8A BNIPL BOLA1 BORCS8 BRD3 BRMS1L BRPF3 BRWD1 BSN BTBD1 BTBD16 C15orf40 C16orf86 C1QTNF4 C1orf122 C1orf56 C1orf87 C3orf18 C3orf38 C3orf62 C5orf34 CABP7 CACNA1A CACNA1D CACNA2D2 CACNB2 CACYBP CADM2 CALCB CALN1 CAMKV CAMP CAMTA1 CANX CAPN12 CAPRIN2 CARF CARMIL2 CASZ1 CBLN4 CCDC134 CCDC24 CCDC3 CCDC30 CCDC51 CCDC87 CCDC88C CCL19 CCR10 CCS CCSER1 CD96 CDC25A CDC42SE1 CDCA8 CDH8 CDIP1 CDK6 CELF1 CELF4 CELSR3 CENPL CENPT CENPW CEP85 CFDP1 CGGBP1 CHADL CHGA CHRM4 CHRNB1 CHRNB4 CHST6 CHST8 CIAO1 CIART CIDEB CILP2 CISD2 CISH CKAP5 CLOCK CNNM1 CNNM2 CNTFR CNTN4 CNTNAP1 CNTNAP5 COASY COL13A1 COL4A1 COL7A1 CORO7 COXFA4L2 CPS1 CRBN CREB3 CREB3L1 CREB5 CRHR1 CS CSDC2 CSDE1 CSF1R CSF3 CSF3R CSPG5 CSTPP1 CTCF CTNND2 CTRL CTSF CXXC4 CYB561D2 CYP20A1 CYP2C18 CYP2C19 CYP2C8 CYP2C9 CYP2R1 CYSTM1 DAG1 DAGLB DALRD3 DAOA DAPK1 DARS2 DCAKD DCTN3 DDB2 DDX28 DENND1A DENND2C DENND3 DENND5A DEPDC4 DESI1 DGCR8 DGKZ DGLUCY DHRS1 DHX30 DHX36 DISC1 DLC1 DLST DMPK DMRTA2 DMWD DNAH8 DNAI4 DNAJA3 DNAJB12 DNAJB7 DNAJC1 DOCK3 DPEP2 DPEP3 DPF3 DPH2 DPP4 DTX3 DUS2 DUSP2 DUSP26 DYRK3 DYRK4 ECM1 EDC4 EHMT1 EIF2AK3 EIF3K EIF4A1 ELAVL4 EMCN EMID1 ENDOV ENKD1 ENSA EP300 EPHA5 ERBB3 ERI1 ESPL1 ESRP2 EYA2 EYS EZH1 F2 FAHD2A FAM117B FAM174B FAM221B FAM241A FBXO46 FBXW12 FBXW2 FBXW8 FCF1 FERRY3 FGD4 FGD6 FGF11 FGF23 FGF6 FGFRL1 FHIT FHL5 FNBP4 FOXA3 FSCN3 FSD2 FUT6 FUT8 FUT9 FXN FXR2 FZD9 G3BP1 GABPB2 GALR1 GALT GATAD2A GBA2 GBE1 GCC1 GCNT4 GFOD2 GIN1 GINM1 GJA1 GKAP1 GLI1 GLP1R GLRA1 GLT8D1 GMIP GNAI2 GNAT1 GNL3 GPC6 GPD2 GPR26 GPR52 GPRC5B GRK4 GRK5 GSDME GUCY1A1 H2BC21 HAO1 HAPLN4 HARBI1 HBEGF HCN4 HDGFL1 HECW1 HELLS HEMK1 HEXIM1 HEXIM2 HEY1 HEY2 HIC1 HINT2 HJURP HMGXB3 HMOX2 HNRNPK HOMER2 HOXB1 HOXB2 HOXB3 HOXB5 HOXB6 HOXD1 HOXD10 HOXD3 HOXD4 HOXD8 HOXD9 HPSE2 HRK HSD11B2 HSD17B1 HSD17B6 HTRA1 HTT HYAL2 ICA1L IER3IP1 IFRD2 IFT43 IFT80 IGSF9B IHO1 IKZF2 IKZF4 IL11RA IMPDH2 ING3 INHBA INHBC INHBE INKA1 INPP5A INPP5B INSM2 IP6K2 IPO13 IPO8 IQCK IQGAP3 IRAG1 IRAK1BP1 IRF3 ITGA1 ITGB5 ITIH4 ITPK1 ITPRIPL1 JAG1 JMJD1C KALRN KATNA1 KBTBD4 KCNA2 KCNE2 KCNH8 KCNIP3 KCNK17 KCNK5 KCNQ5 KCTD16 KCTD19 KDELR2 KIAA0040 KIAA0586 KIF1B KIF26B KIF3B KIF6 KLF10 KLF4 KLF5 KLF9 KLHDC8B KLHL20 KLHL8 KNOP1 KPNA4 L3MBTL2 LAMB2 LATS1 LCAT LINGO2 LMX1B LPA LPAR2 LPIN3 LRCH1 LRFN5 LRIG2 LRP1 LRP11 LRP4 LRRC36 LSAMP LSMEM2 LTB4R LUC7L2 MACF1 MADD MAGI2 MAML1 MANBA MANEA MANEAL MAP3K12 MAP4 MAP4K1 MAPKAPK2 MAPKAPK3 MAPKBP1 MARCKS MAST4 MAU2 MCL1 MCPH1 MCU MED24 MEF2D MEI1 METTL4 MGA MGAT4B MICU1 MIER1 MIPOL1 MLLT10 MLLT11 MLX MLXIPL MON1A MPDU1 MPPED2 MRC2 MROH2A MRPS14 MRPS21 MSANTD1 MST1R MTCH2 MTF1 MTMR11 MTMR3 MUC13 MYBPC3 MYF5 MYF6 MYG1 MYO1A MYO3B NAB2 NACA NAGLU NBEAL1 NCAN NCAPH NCKIPSD NCOA7 NCOR1 NCOR2 NDUFA12 NDUFA9 NDUFAF3 NDUFS3 NEGR1 NEK4 NEMP1 NEURL1 NF2 NFATC3 NFIB NFYC NGF NGFR NICN1 NID2 NIPSNAP1 NKX2-5 NMBR NMD3 NME6 NMRAL1 NMT1 NMU NMUR2 NNT NOA1 NOC3L NOL4L NOP14 NOP9 NOSIP NPLOC4 NPR2 NR1D1 NR1H3 NR2C1 NR2F1 NRAS NRBF2 NRP1 NRTN NSD1 NT5C2 NTRK1 NUCB1 NUP160 NUP43 NUTF2 NXPH4 ODR4 OIT3 OLA1 OLFM1 ONECUT1 ONECUT2 OPCML OTUD7B P4HTM PA2G4 PABIR1 PACSIN3 PAIP1 PALMD PAM PAPPA PARD3 PARD3B PARD6A PARVA PAX3 PAX4 PAX5 PBRM1 PBX4 PCBP2 PCDH17 PCMT1 PCSK2 PDC PDCD6IP PDCL2 PDE3B PDE4B PDE6G PDGFRB PDZRN4 PFDN1 PFDN5 PFKFB4 PGD PHACTR1 PHB1 PHF19 PHF5A PHIP PIGL PIP4K2C PIP5K1B PLA2G12B PLA2G15 PLA2G4A PLCD3 PLCE1 PLCG1 PLEKHA1 PLEKHA4 PLEKHG4 PLEKHH3 PLXNA2 PLXNB1 PMFBP1 PMM1 PNPLA1 POC5 POLDIP3 POLR2A POLR2B POLR3H POU4F1 POU4F3 PPCS PPFIA2 PPIC PPIP5K2 PPM1L PPP1R15A PPP1R3B PPP1R3C PPP2R5E PRDM16 PRDM6 PRIM1 PRKAR2A PRKG1 PRL PRMT7 PROM2 PROX2 PRPF3 PRR12 PRRG2 PRUNE1 PSKH1 PSMA3 PSMB10 PSMC3 PSMC3IP PSMD3 PSMD5 PSMG1 PTGDR PTGES3 PTGS2 PTHLH PTK2B PTPMT1 PYCR1 QNG1 QRICH1 QTGAL R3HDM2 RAB3IL1 RAB4A RABGAP1L RABGGTA RAC1 RAD23B RAD51AP1 RAET1E RALGAPA1 RANBP1 RANBP10 RANBP17 RANGAP1 RAPH1 RAPSN RASSF1 RBBP8 RBFOX1 RBM14 RBM20 RBM27 RBM4 RBM4B RBM5 RBM6 RBSN RC3H1 RDH16 REEP3 RERE REST RETREG3 REV3L RFLNA RGP1 RHBG RHOA RIMKLB RIPOR1 RMI1 RNF123 RNF213 ROBO1 ROCK2 RPIA RPRD2 RPS23 RPS6KA5 RPS6KL1 RRAS RRP7A RSPH3 RSPH6A RTRAF RUNX1 RUNX2 RUNX3 SAT2 SATB1 SAYSD1 SCAF1 SCLT1 SCN11A SDC1 SDR9C7 SEMA3B SEMA3F SEMA6C SENP3 SERHL2 SERPINA1 SERPINA6 SERPINC1 SETBP1 SETD5 SF3B4 SH3BGRL3 SH3PXD2A SHBG SHISA5 SHMT2 SIGMAR1 SIKE1 SIPA1L2 SIX5 SKI SKIDA1 SLC12A4 SLC14A2 SLC22A2 SLC22A3 SLC24A3 SLC24A4 SLC25A17 SLC25A20 SLC25A21 SLC26A2 SLC26A6 SLC35D1 SLC38A3 SLC39A13 SLC45A1 SLC45A4 SLC52A3 SLC60A2 SLC66A3 SLC6A9 SLC75A1 SLC7A1 SLC7A6 SLC7A6OS SLC9A5 SLC9B1 SLC9B2 SLIT2 SLX4IP SMARCC1 SMC4 SMG6 SMG9 SMPD3 SND1 SNRNP200 SNU13 SNX2 SNX24 SORL1 SOX15 SP1 SP7 SPAG8 SPATA19 SPCS1 SPEM2 SPI1 SPMIP9 SPTBN2 SPTBN5 SPTSSB SQOR SQSTM1 SRGAP3 SSBP2 ST13 ST3GAL3 STAC3 STARD7 STAT6 STK32C STK4 STON1 SUGCT SUGP1 SUOX SV2A SVIP SYCP1 SYMPK SYT13 TAC3 TAGAP TANC1 TANGO2 TANK TARBP2 TARS2 TBC1D12 TBC1D16 TBC1D32 TBCD TBL2 TBR1 TCTA TEF TENM2 TESC TFEB TGFB1 TGFB2 TGFB3 TGFBR2 TGFBR3 THADA THAP11 THOC5 THRA THSD7B THUMPD3 TIGAR TIGD6 TIMM9 TJP2 TLE1 TLK2 TLN1 TLX3 TM6SF1 TM6SF2 TMEM102 TMEM115 TMEM127 TMEM131 TMEM135 TMEM165 TMEM170A TMEM267 TMEM41B TMEM51 TMEM8B TMEM91 TMPRSS3 TNFSF12 TNN TOB2 TOP1 TOX3 TPR TPRG1 TRAF3IP2 TRAIP TRIM32 TRIM33 TRIM59 TRMT2A TRPM6 TRPM8 TRPS1 TSC22D2 TSHB TSNARE1 TSNAXIP1 TSPAN10 TSPAN12 TSPAN2 TSSK6 TTC19 TTLL5 TUBG1 TUBG2 TULP2 TUSC2 UBA7 UBE2D3 UBE4B UBN2 UBXN11 UFL1 UMPS UQCC5 UQCR10 UQCRC1 USP19 USP4 VCL VPS35L WAC WDR12 WDR6 WHAMM WWOX XPNPEP3 XRCC4 XRCC6 XXYLT1 YAP1 YLPM1 YRDC YTHDC2 ZAP70 ZBTB35 ZBTB37 ZBTB39 ZBTB4 ZC3H6 ZC3H7B ZC3H8 ZCCHC14 ZDHHC1 ZDHHC8 ZEB2 ZFPM2 ZHX3 ZMAT5 ZMYND10 ZMYND12 ZMYND8 ZNF408 ZNF462 ZNF474 ZNF521 ZNF589 ZNF652 ZNF654 ZNF750 ZNF800 ZNF831 ZSWIM7

Column: 41588_2021_990_MOESM4_ESM.xlsx-Supplementary_Table_15f-Unnamed_4
Caption: aIHGC20**1**  Supplementary Tables 1–20
Genes (302): ABHD17C ABI2 ACKR5 ACTN3 ACTR10 ACTRT2 AGBL2 AMBRA1 AMPD1 AREL1 ARFGAP2 ARHGAP1 ARHGEF26 ARID4A ARMH4 AS3MT ASTN2 ASXL1 ATG13 ATP2B1 BAZ1B BCAS2 BCL7B BMP8A BOLA1 C1QTNF4 C1orf122 C1orf87 C3orf38 CACNA1A CADM2 CALCB CAMTA1 CARF CCDC51 CCDC87 CCS CDIP1 CELF1 CFDP1 CGGBP1 CHRM4 CHRNB1 CHST6 CIAO1 CILP2 CKAP5 CNNM2 COL4A1 CORO7-PAM16 COXFA4L2 CREB3L1 CSDE1 CSF1R CSTPP1 CTSF CYP20A1 CYP2C18 CYP2C19 DDB2 DENND2C DGCR8 DGKZ DHX36 DLST DNAJA3 DNAJC1 DUSP2 DYRK3 ECM1 EHMT1 EIF4A1 EYA2 F2 FAHD2A FAM117B FBXW12 FCF1 FGF11 FGF6 FHL5 FNBP4 FUT9 FXN FXR2 FZD9 GATAD2A GINM1 GJA1 GMIP GPR26 H2BC21 HAPLN4 HARBI1 HELLS HIC1 HJURP HMGXB3 HMOX2 HOXB3 HOXB5 HOXB6 HOXD1 HOXD10 HOXD3 HOXD4 HOXD8 HOXD9 HPSE2 HTRA1 ICA1L IER3IP1 IFT43 ING3 INPP5A INPP5B IRAG1 ITGB5 ITPK1 ITPRIPL1 JAG1 KATNA1 KBTBD4 KCNK5 KIAA0040 KIAA0586 KIF26B KIF3B LATS1 LINGO2 LPAR2 LRCH1 LRFN5 LRP1 LRP11 LRP4 MACF1 MANEAL MAPKAPK2 MAU2 MEF2D MLLT10 MLXIPL MPDU1 MPPED2 MRC2 MROH2A MTCH2 MTF1 MTMR11 MUC13 MYBPC3 MYO1A MYO3B NAB2 NBEAL1 NCAN NCAPH NCOR2 NDUFS3 NEMP1 NFIB NGF NKX2-5 NMRAL1 NOA1 NOC3L NOL4L NRAS NSD1 NT5C2 NUP160 NUP43 NXPH4 ONECUT2 PACSIN3 PBX4 PCMT1 PDE4B PDZRN4 PFKFB4 PHACTR1 PHB1 PLA2G4A PLCE1 PLEKHA1 PLXNB1 POC5 POLR2A POLR2B POU4F1 POU4F3 PPIC PRDM16 PRL PROX2 PRPF3 PSMA3 PSMC3 PTK2B PTPMT1 RAB3IL1 RABGAP1L RAET1E RANBP1 RAPH1 RAPSN RBBP8 RBM14 RBM20 RBM4 RBM4B RDH16 REST REV3L RNF213 ROBO1 RPRD2 RPS6KL1 RUNX1 SAT2 SDR9C7 SENP3 SERPINA1 SF3B4 SHBG SHISA5 SHMT2 SIKE1 SKIDA1 SLC24A3 SLC26A2 SLC39A13 SLC60A2 SLX4IP SMG6 SNRNP200 SNX2 SNX24 SOX15 SPATA19 SPEM2 SPI1 SPTBN2 SSBP2 STAC3 STARD7 STAT6 SUGCT SUGP1 SV2A SYCP1 TAC3 TANGO2 TARS2 TBC1D12 TBC1D16 TBC1D32 TBL2 TGFB1 TGFB3 TGFBR2 TGFBR3 THADA TIGD6 TIMM9 TJP2 TLK2 TM6SF2 TMEM102 TMEM127 TMEM170A TMEM51 TMEM91 TNFSF12 TNN TRAF3IP2 TRIM32 TRIM33 TRMT2A TRPM8 TSHB TSPAN12 TSPAN2 TSSK6 TTLL5 UFL1 WDR12 YAP1 YLPM1 YRDC ZBTB39 ZBTB4 ZCCHC14 ZDHHC8 ZEB2 ZMYND8 ZNF408 ZNF462 ZNF474 ZNF475 ZNF654

Column: 41588_2021_990_MOESM4_ESM.xlsx-Supplementary_Table_15f-Unnamed_5
Caption: aIHGC20**1**  Supplementary Tables 1–20
Genes (305): ABHD17C ABI2 ACKR5 ACTN3 ACTR10 ACTRT2 ADRA2B AGBL2 AMBRA1 AMPD1 AREL1 ARFGAP2 ARHGAP1 ARHGEF26 ARID4A ARMH4 AS3MT ASTN2 ASXL1 ATG13 ATP2B1 BAZ1B BCAS2 BCL7B BMP8A BOLA1 C1QTNF4 C1orf122 C1orf87 C3orf38 CACNA1A CADM2 CALCB CAMTA1 CARF CCDC51 CCDC87 CCS CDIP1 CELF1 CFDP1 CGGBP1 CHRM4 CHRNB1 CHST6 CIAO1 CILP2 CKAP5 CNNM2 COL4A1 CORO7 COXFA4L2 CREB3L1 CSDE1 CSF1R CSTPP1 CTSF CYP20A1 CYP2C18 CYP2C19 DDB2 DENND2C DGCR8 DGKZ DHX36 DLST DNAJA3 DNAJC1 DUSP2 DYRK3 ECM1 EHMT1 EIF4A1 EYA2 F2 FAHD2A FAM117B FBXW12 FCF1 FGF11 FGF6 FHL5 FNBP4 FUT9 FXN FXR2 FZD9 GATAD2A GINM1 GJA1 GMIP GPR26 H2BC21 HAPLN4 HARBI1 HELLS HIC1 HJURP HMGXB3 HMOX2 HOXB3 HOXB5 HOXB6 HOXD1 HOXD10 HOXD3 HOXD4 HOXD8 HOXD9 HPSE2 HTRA1 ICA1L IER3IP1 IFT43 ING3 INPP5A INPP5B IRAG1 ITGB5 ITPK1 ITPRIPL1 JAG1 KATNA1 KBTBD4 KCNK5 KIAA0040 KIAA0586 KIF26B KIF3B LATS1 LINGO2 LPAR2 LRCH1 LRFN5 LRP1 LRP11 LRP4 MACF1 MANEAL MAPKAPK2 MAU2 MEF2D MLLT10 MLXIPL MPDU1 MPPED2 MRC2 MROH2A MRPS21 MTCH2 MTF1 MTMR11 MUC13 MYBPC3 MYO1A MYO3B NAB2 NBEAL1 NCAN NCAPH NCOR2 NDUFS3 NEMP1 NFIB NGF NKX2-5 NMRAL1 NOA1 NOC3L NOL4L NRAS NSD1 NT5C2 NUP160 NUP43 NXPH4 ONECUT2 OTUD7B PACSIN3 PBX4 PCMT1 PDE4B PDZRN4 PFKFB4 PHACTR1 PHB1 PLA2G4A PLCE1 PLEKHA1 PLXNB1 POC5 POLR2A POLR2B POU4F1 POU4F3 PPIC PRDM16 PRL PROX2 PRPF3 PSMA3 PSMC3 PTK2B PTPMT1 RAB3IL1 RABGAP1L RAET1E RANBP1 RAPH1 RAPSN RBBP8 RBM14 RBM20 RBM4 RBM4B RDH16 REST REV3L RFLNA RNF213 ROBO1 RPRD2 RPS6KL1 RUNX1 SAT2 SDR9C7 SENP3 SERPINA1 SF3B4 SHBG SHISA5 SHMT2 SIKE1 SKIDA1 SLC24A3 SLC26A2 SLC39A13 SLC60A2 SLX4IP SMG6 SNRNP200 SNX2 SNX24 SOX15 SPATA19 SPEM2 SPI1 SPTBN2 SSBP2 STAC3 STARD7 STAT6 SUGCT SUGP1 SV2A SYCP1 TAC3 TANGO2 TARS2 TBC1D12 TBC1D16 TBC1D32 TBL2 TGFB1 TGFB3 TGFBR2 TGFBR3 THADA TIGD6 TIMM9 TJP2 TLK2 TM6SF2 TMEM102 TMEM127 TMEM170A TMEM51 TMEM91 TNFSF12 TNN TRAF3IP2 TRIM32 TRIM33 TRMT2A TRPM8 TSHB TSPAN12 TSPAN2 TSSK6 TTLL5 UFL1 WDR12 YAP1 YLPM1 YRDC ZBTB39 ZBTB4 ZCCHC14 ZDHHC8 ZEB2 ZMYND8 ZNF408 ZNF462 ZNF474 ZNF654
